Paper: PMC10933437
Source: Rummagene, which extracts columns of genes from supplementary tables. Genes are given as human symbols even where the study used another organism, and not in the table's order.

Column: 44319_2024_75_MOESM1_ESM.pdf-16-SMAD3
Genes (10): ACTL6A AXIN2 MAPK11 MAPK12 MAPK13 MAPK14 SMAD4 SULF2 TCF7 WNT5A

Column: 44319_2024_75_MOESM2_ESM.xlsx-diff_expressed_probes-Symbol; 44319_2024_75_MOESM2_ESM.xlsx-103_diff_expressed_genes-Symbol
Genes (78): ANGPTL4 ARFGAP1 ARHGAP22 BHLHE40 BIRC3 BMF BPIFC CCN2 CHST3 COL20A1 COXFA4L3 CSF1R DBP DNAH17 ELK3 EPHB2 EVI2A EVI2B FOXS1 FSTL3 GADD45B HAVCR2 HIC1 HS3ST1 IFIT1 IGFL2 IGFL3 IL11 INAVA JUNB KCNG1 KITLG KPNA7 KRT14 KRT17 LBH LECT2 LMCD1 LTBP2 MDFI MFAP2 MOB3B NCF2 NKAIN4 ODAPH P2RY6 PAG1 PDGFB PHLDB1 PLEKHG4 PLPP4 PPARGC1B PPFIBP2 PROC PTX3 RAB27B RASGRP1 RND1 S1PR5 SAA2 SERPINE1 SIK1 SKIL SLC22A3 SLC46A3 SMAD7 SNAI1 STRA6 SYNPO TGFBI TGFBR3 THRB TMT1A TP53I3 TPM1 UCN2 VSX1 WNT7B

Column: 44319_2024_75_MOESM2_ESM.xlsx-HuCCT1-Symbol
Genes (529): ABAT ABCA1 ADAM12 ADAM19 ADAMTS14 ADAMTS6 ADAP1 ADGRF1 ADRA1B ADRB2 ADTRP AFAP1L2 AHNAK2 AHRR AK5 AKAP12 AKR1B10 AKR1B15 ALDH3A1 ALPK2 ALPK3 ANGPTL4 ANK1 ANKRD22 ANKRD33B ANKRD35 ANO2 ANPEP ANTXR2 AR AREG ARFGAP1 ARFGEF3 ARHGAP22 ARHGAP30 ARHGAP31 ARHGEF40 ARK2N ARL14 ASB5 ATOH8 ATOSB ATXN1 BAIAP2L2 BATF BCAS1 BHLHE40 BIRC3 BIRC7 BMAL1 BMF BMP2 BMP4 BMPR2 BNC1 BPIFC BTC C11orf91 C6orf15 C9orf152 CABLES1 CAMK2B CAMK2D CASTOR1 CAVIN4 CCDC33 CCL20 CCL28 CCN2 CD14 CD59 CDH6 CDK14 CDKN1A CDON CEACAM6 CEACAM7 CEMIP CEP170 CFAP92 CFH CGNL1 CHIT1 CHST3 CITED2 CLDN1 CLDN11 CLDN14 CLDN2 CLDN3 CLTB CLTCL1 CLTRN CMTM3 CNGA1 CNGB1 CNIH3 CNKSR3 CNTN1 CNTNAP3 CNTNAP3B COL15A1 COL1A1 COL20A1 COL27A1 COL6A1 COL6A2 COL7A1 COLGALT2 COXFA4L3 CRCT1 CRIP2 CRPPA CSF1R CSF2 CST1 CTHRC1 CXCL5 CXCR4 CYP1B1 CYP27C1 DAAM1 DACT1 DBP DCLK1 DDB2 DEFB1 DEFB103B DENND2C DGKA DIP2B DLC1 DMBX1 DNAH17 DNAJB5 DNAJB9 DNER DOK7 DPYSL3 DSCAM DTX4 DUSP1 E2F2 EDN1 EEPD1 EFR3B EID3 ELF3 ELK3 ELMOD1 EML1 EPHA4 EPHB2 EPN3 EREG ERN2 ETS2 EVA1C EVI2A EVI2B EXOC3L4 FA2H FAM171B FAM174B FAM43A FAT4 FAXDC2 FERMT1 FERMT2 FGD3 FGF1 FHOD3 FLG FLRT2 FOXN3 FOXS1 FRMD6 FST FSTL3 FURIN FUT2 G0S2 GADD45B GCLC GDF15 GDPD3 GGT5 GJB4 GLIPR1 GP1BB GPA33 GPC3 GPC4 GPNMB GPR68 GRB10 GRM4 GYS1 H4C1 HAPLN1 HAPLN3 HAVCR2 HCAR3 HECW2 HERPUD1 HHAT HIC1 HNF1A HOMER2 HS3ST1 HS3ST3A1 HS3ST3B1 HSD11B1 HSF2BP HSPA5 HTR1D ID1 ID2 ID3 IFIT1 IFIT2 IFIT3 IFNK IFNL1 IGF2 IGF2BP3 IGFL1 IGFL2 IGFL3 IKZF2 IL11 IL1A IL1B IL20RA IL6 IMPA2 INAVA INHBB INPP4B ITGA2 ITGB3 ITGB6 ITLN2 JAG1 JUNB JUP KALRN KCNG1 KCNJ6 KCTD11 KCTD12 KDM6B KDM7A KITLG KLF7 KLHL25 KLK7 KPNA7 KRT14 KRT16 KRT17 KRT6A LAMA3 LAMB3 LAMC2 LBH LECT2 LGR6 LHB LHX6 LIMS2 LMCD1 LONRF2 LOX LOXL1 LPCAT2 LPXN LRP2 LRRC8C LRRN1 LRRN2 LTBP2 LUM LY6K LY9 MAB21L4 MAGEA11 MAL2 MANF MAP1B MATN3 MBOAT2 MCTP1 MDFI MEX3B MFAP2 MFSD2A MGAT3 MICAL2 MLXIP MMP1 MMP10 MMP14 MN1 MOB3B MORC4 MRC2 MSANTD3-TMEFF1 MTUS1 MUC20 MUC6 MVB12B MYH15 MYO10 MYO7B MYOM3 NANOS1 NAV1 NAV3 NCF2 NET1 NEURL1B NEUROG3 NKAIN4 NKD1 NKX3-1 NLRP3 NMNAT2 NOG NR6A1 NRARP NSUN7 ODAPH P2RY6 PAG1 PAX8 PCDH7 PCDH9 PCDHB15 PDE4DIP PDE8B PDGFA PDGFB PDLIM4 PDLIM7 PEG10 PHACTR1 PHLDB1 PI16 PIK3C2G PIK3CD PIM3 PKIA PKP1 PLA2G7 PLAC8 PLAU PLCB4 PLD6 PLEK2 PLEKHA7 PLEKHG4 PLEKHO1 PLK2 PLPP3 PLPP4 PODNL1 PODXL POTEM PPARD PPARGC1B PPFIBP2 PPP1R3B PRAG1 PRICKLE1 PROC PROSER2 PRR15L PRR5L PSCA PSMD2 PTGS1 PTHLH PTPRK PTX3 RAB27B RAB7B RALA RALB RARRES1 RASGEF1C RASGRP1 RASGRP3 RASSF10 RBM47 RBP1 RFLNB RGCC RGS2 RHOB RIN1 RND1 RNF39 ROBO4 RP1 RPS6KA5 RRAD RRM2 RTP4 S1PR5 SAA2 SACK1A SAMD7 SCEL SCIN SCNN1A SDCBP2 SEC14L2 SEC24D SECTM1 SEMA3C SEMA7A SERPINE1 SERPINE2 SETBP1 SGCA SGK1 SH3TC2 SHC3 SIK1 SIM2 SIRPA SKIL SLC13A5 SLC1A1 SLC22A3 SLC25A18 SLC26A2 SLC2A14 SLC2A5 SLC30A1 SLC37A2 SLC39A10 SLC46A3 SLIT3 SMAD7 SMOX SMURF2 SNAI1 SNAI2 SNORC SOSTDC1 SOX4 SPATA13 SPATA4 SPHK1 SPOCD1 SPOCK1 SPOCK2 SPRY1 SPSB1 SPTBN5 SRPX STEAP4 STK32A STK38L STRA6 STX1A SUN3 SUSD2 SUSD4 SYNDIG1 SYNPO SYT13 TAGLN TARS3 TBX3 TCF7 TDRD6 TGFBI TGFBR3 THEM6 THRB TIAM2 TLR4 TM4SF1 TM4SF18 TMC7 TMCC1 TMEM200A TMEM88 TMT1A TNFAIP2 TOM1 TP53I3 TP53INP1 TP53INP2 TPM1 TRERF1 TRPM2 TSPAN11 TSPAN2 TSPAN8 TUBB3 TUFT1 TXK TXNRD1 UCN2 ULK1 UNC5D VASN VEGFA VGLL3 VIPR1 VSTM2L VSX1 WNT11 WNT5B WNT7A WNT7B XYLT1 YPEL2 ZDHHC23 ZEB1 ZNF175 ZNF185 ZNF365 ZNF488 ZPLD1

Column: 44319_2024_75_MOESM2_ESM.xlsx-Huh28-Symbol
Genes (311): ABCD1 ABLIM2 ACKR3 ACSS1 ADAMTSL1 ADGRG1 ADRA2A AEBP1 ALOX5AP AMIGO2 AMOT ANGPTL4 APCDD1 ARFGAP1 ARHGAP22 ARHGAP25 ARHGDIG ATP13A2 ATP2A3 ATP6V1G3 BBOX1 BEGAIN BHLHE40 BIRC3 BMF BMP6 BPIFC BTBD19 C1orf115 C1orf146 C4BPA C5orf46 C8B CACNA1C CACNA1G CALHM3 CARD14 CCL11 CCL2 CCL21 CCL7 CCM2L CCN2 CCNI2 CDH10 CDHR4 CDKN2B CELA1 CELF2 CFAP45 CHST3 CLDN11 COL20A1 COL27A1 COL8A2 COXFA4L3 CPA3 CPA4 CREB3L3 CREB5 CRIP3 CSF1R CXCL1 CXCL2 CYB5R2 CYP19A1 CYP26A1 CYP2C18 CYP4A22 CYTIP DBP DKK1 DKK4 DNAH17 DNAH2 DOCK2 DOK7 DRAXIN DUSP2 DUSP26 ELK3 ELOVL3 EPHB2 EVI2A EVI2B FAM20A FIGNL2 FLRT3 FOXS1 FSTL3 GADD45B GJB2 GJC3 GLI2 GLIPR2 GLYAT GP6 GPAM GPAT2 GRIA3 GRM1 GUCY1A1 GUCY1B1 HAS2 HAVCR2 HCAR3 HIC1 HLF HOXA3 HPSE HS3ST1 HS6ST2 HSD17B2 ID1 ID3 IFIT1 IGFBP7 IGFL2 IGFL3 IHH IL11 IL1RN IL24 INAVA ITGB8 IVNS1ABP JAM2 JUNB KANK4 KBTBD11 KCNA4 KCNE3 KCNG1 KCNJ18 KCNJ2 KCNK2 KCNS3 KCTD16 KIAA1217 KITLG KLHDC9 KMO KPNA7 KRT14 KRT17 KRT8 KRT80 KRT83 KRT86 KRTAP1-5 LAIR1 LANCL2 LBH LDLRAD4 LECT2 LEFTY1 LEFTY2 LFNG LGALS12 LGALS2 LIPE LIPG LMCD1 LMO1 LMO2 LOXL4 LRRC15 LRRN4CL LSP1 LTBP2 LXN MBP MDFI MEGF6 MFAP2 MFAP4 MGP MLXIPL MOB3B MOV10L1 MPP7 NAT16 NAV2 NCF2 NCKAP5 NFE2 NGEF NKAIN4 NLRP12 NOVA2 NPY1R NRG2 NTF4 NXPH1 ODAD2 ODAPH OSM OSR1 P2RX1 P2RX7 P2RY6 P4HA3 PAG1 PCDH1 PDE7B PDGFB PDGFRB PFKFB4 PFKP PGF PHLDB1 PIK3AP1 PITPNM3 PLA2G4A PLEKHG4 PLPP1 PLPP4 PMEPA1 PPARGC1B PPFIBP2 PRDM13 PRL PROC PRRX2 PTGS2 PTX3 R3HDML RAB27B RASGRP1 RASL11B RGS3 RGS9 RIPOR3 RND1 RNF150 RORC RPRML RPS4Y1 RUNX1 S1PR5 SAA2 SALL4 SAMD11 SAMD12 SAMSN1 SCARA3 SCN1A SEMA3D SERPINB2 SERPINE1 SGCG SGPP2 SIK1 SKIL SLAMF7 SLC12A7 SLC14A1 SLC15A1 SLC18B1 SLC22A2 SLC22A3 SLC29A1 SLC46A3 SLC4A8 SMAD7 SMIM10 SNAI1 SNAP25 SORBS2 SOWAHA SPACA4 SPINK1 SPINK4 SRC STON2 STRA6 SYNPO SYNPO2 SYTL2 TGFA TGFBI TGFBR3 TGM2 THRB TLR5 TMEM229A TMT1A TNC TNFSF15 TNS1 TP53I3 TPM1 TRIM15 TRIM6 TTC29 TTN TUBA4A UBD UCN2 UNC13C UNC5B USP44 VDR VNN1 VSTM2L VSX1 WNT7B XRCC4 ZFR2 ZPLD1 ZSWIM4

Column: 44319_2024_75_MOESM3_ESM.xlsx-EV_vs_pcLINC_DESeq2-Gene_Symbol
Genes (624): A2M A2ML1 ABCA10 ABCA3 ABCG2 ABHD8 ABI3BP ABTB3 ACP5 ACTL8 ADA ADAM11 ADAM12 ADAM8 ADAMTS9 ADGRB2 ADGRE1 ADGRF5 ADGRG2 ADGRL1 ADRA1B AFG3L2 AGAP2 AGTR1 AHRR AIM2 ALDH1A1 AMER1 AMOT ANGPTL4 ANK1 ANKRD33B ANPEP ANXA10 APBA1 APBB1 APLN APLP1 APOL3 APOOL AREG ARFGEF3 ARHGAP4 ARL14 ARMCX2 ARMH4 ASAP3 ASB18 ASS1 ASTN2 ATF3 ATL1 ATOH8 ATOX1 ATP1A3 AUTS2 AXIN2 B3GNT3 B3GNT5 B4GALNT1 B4GALNT3 B4GALT6 BAIAP2L2 BAMBI BCL2A1 BDKRB2 BEX5 BLVRA BNC2 BOC BSPRY BTC C10orf95 C1QTNF2 C1R C1S C1orf115 C1orf21 C21orf58 C6orf15 CADPS2 CALB2 CAPN5 CARD16 CCDC80 CCL20 CCN2 CCNI2 CCNJ CCRL2 CD163L1 CD74 CDKN1A CEACAM19 CEACAM6 CEMIP CGB5 CGB8 CLCN5 CLDN1 CLDN11 CLDN4 CLIC3 CLIC5 CLMN CLU CNKSR3 CNTN1 COBL COL4A3 COL4A4 COL8A1 COLGALT2 COXFA4L3 CPE CPM CPNE7 CPNE8 CPQ CPT1C CREB3L1 CREB5 CSAG1 CSF2 CSGALNACT1 CSRP2 CTSE CTSO CXADR CXCL1 CXCL16 CXCL2 CXCL3 CXCL5 CXCL6 CXCL8 CXXC5 CYP26B1 CYP27A1 CYP2J2 CYP2R1 CYP3A5 DACT1 DAPP1 DBNDD1 DDIT4L DGKG DHRS2 DHRS9 DIAPH2 DLG4 DLX3 DMRT1 DNAJB5 DNALI1 DOCK10 DOCK11 DOCK8 DPP4 DSC2 DSG3 DUSP5 DUSP8 ECM1 EDN1 EDNRA EGFL7 EGLN3 EHF ELF3 EML1 ENOSF1 ENOX1 ENPP1 ENPP4 ENTPD3 ENTREP1 EPDR1 EPHA10 EPN3 EPOP ERICH2 EVA1A EVI5L EXD3 FA2H FAM171A2 FAM20C FAM25A FAM50B FAT3 FAT4 FBLN1 FBP1 FBXO2 FBXO44 FGD1 FGD3 FGFR1 FGFR2 FGFR4 FHL1 FHOD3 FIBCD1 FLRT2 FLRT3 FOXA3 FOXN3 FRMD3 FRMPD3 FUT3 FZD2 FZD8 GAA GAB2 GALNT18 GAMT GATA4 GBP2 GDPD3 GDPD5 GFPT2 GGT5 GINS4 GJB2 GJB5 GJC1 GK GLB1L2 GLIPR1 GLIPR2 GLUL GNG2 GOLGA7B GPC4 GPR15 GPR176 GPR35 GRHL3 GRIN2D GRPR GSAP GUCY1A1 GUCY1B1 GXYLT2 H2AC8 H2BC21 HACD4 HCLS1 HID1 HLA-DQB1 HMGN5 HNF4A HOMER2 HOXB2 HOXC5 HOXC8 HPGD HS3ST3A1 HSPA2 HSPB8 HVCN1 ICA1 ICAM1 ICAM4 ID1 ID3 IDH2 IFI44L IFITM1 IFT27 IGSF10 IL1A IL1B IL23A IL37 IL6 IL6R ILDR2 IMPA2 INHBA INHBB IRAG2 IRAK2 IRF6 IRX5 ISM1 ITGB2 ITGBL1 KCNAB2 KCNC4 KCNG1 KCNK5 KCNQ4 KIF7 KLHL35 KLHL4 KLK10 KRT15 KRT222 KRT5 KYNU LAMA1 LAMP3 LANCL3 LCN2 LFNG LGALSL LGR6 LHB LHX1 LIPG LIPH LNX1 LOC105373989 LPIN2 LRIG1 LRP1 LRP3 LRP4 LRRC8B LRRN2 LRRN4 LTK LYNX1 LYPD1 LYPD6B MACC1 MAGEA12 MALRD1 MAPRE2 MBNL3 MCAM MCTP1 MDGA1 MEIS3 METTL6 MFAP5 MGAT4A MGMT MME MMP1 MOXD1 MPP1 MPP2 MPP4 MPPE1 MPV17L MSRB3 MSX1 MTCL1 MUC1 MUC20 MUC6 MVB12B MXD1 MXRA5 MYBL2 MYEF2 MYH14 MYL12A MYL9 MYO5C NCR3LG1 NDRG4 NECTIN3 NFKBIZ NINL NIPAL2 NPM2 NR2F1 NRBP2 NRXN3 NTNG1 NUCB2 ODAD2 ODAPH OLR1 OPHN1 OSBP2 OSBPL1A OSBPL5 P3H2 P3H3 PALD1 PANX2 PARD6A PARM1 PBX1 PCDH7 PCDHGC3 PDE1C PDXK PDZK1IP1 PEX6 PF4 PGCKA1 PHACTR3 PHETA2 PHLDA2 PI3 PIK3IP1 PKN3 PLAAT4 PLAC1 PLAU PLB1 PLBD1 PLEKHA7 PLEKHG4B PLIN2 PLPP3 PLPPR2 PLXND1 PODXL POU2F2 POU2F3 PPBP PPP1R14C PRSS1 PRSS12 PRSS16 PRSS2 PRSS22 PRXL2A PTAFR PTGES PTGS2 PTPRH PTPRM PYROXD1 RAB31 RAB38 RAD50 RALA RANBP17 RASD2 RASSF6 RBMS3 RBP1 RECK RFX2 RGS20 RIMS2 RND1 RNF152 RNF180 RNF212 RTL8B S100A14 S1PR5 SAA1 SAA2 SAMD9L SAMSN1 SASH1 SCARA3 SCD5 SCG5 SCML2 SCN9A SDC2 SDC3 SELENOM SEMA6B SEMA6D SERPINB1 SERPINB2 SERPINB8 SERPINE2 SFXN5 SGPP2 SHANK2 SHANK3 SHC4 SIPA1L1 SLAMF7 SLC13A3 SLC13A5 SLC15A1 SLC15A3 SLC16A2 SLC17A9 SLC22A23 SLC25A42 SLC27A5 SLC2A10 SLC40A1 SLC43A1 SLC44A4 SLC46A3 SLC6A20 SLC9A5 SLIT2 SMAD6 SMARCD3 SMIM10 SMOC1 SNTB1 SOBP SORBS1 SOWAHB SP5 SPATC1L SPEG SPIN4 SPINK4 SPOCK1 SPOCK2 SPRR1B SPRR2D ST14 ST6GAL1 STC2 STEAP4 STRA6 SULF2 SULT1A1 SV2A SYBU SYK SYNC SYNE1 SYNGR1 SYNPO SYT7 TBXAS1 TC2N TCF7 TCP11L2 TENM1 TENT5B TGFA TGFBI TGIF2LX THOC1 TLR5 TM4SF1 TMC5 TMCC3 TMEM125 TMEM171 TMEM255B TMEM37 TMEM45B TMEM71 TMPRSS13 TMPRSS2 TMPRSS4 TNC TNF TNFAIP3 TNFRSF11B TNFSF10 TNFSF12 TNS1 TONSL TP73 TPK1 TPM2 TRAF1 TRAPPC6A TRIB2 TRIM29 TRIM6 TSPAN1 TSPAN12 TSPAN8 TTC9 TTYH2 TUSC1 TYMS VAV1 VCAM1 VCAN VIPR1 VSIG10L VWA2 WFDC2 WFDC3 WIPF1 WNK2 WNT5A WTIP WWOX XDH XK XYLT1 ZC3H12A ZFHX4 ZNF10 ZNF14 ZNF165 ZNF175 ZNF195 ZNF229 ZNF239 ZNF260 ZNF273 ZNF32 ZNF383 ZNF420 ZNF430 ZNF485 ZNF488 ZNF513 ZNF518A ZNF525 ZNF558 ZNF566 ZNF585B ZNF595 ZNF600 ZNF608 ZNF613 ZNF675 ZNF714 ZNF718 ZNF780B ZNF808 ZNF816 ZNF841 ZNF850 ZSCAN12

Column: 44319_2024_75_MOESM4_ESM.xlsx-Dataset_EV3-Unnamed_2
Genes (1048): ABAT ABCA1 ABI3BP ACP3 ACSS1 ACTA2 ADAM12 ADAM19 ADAM21 ADAMTS14 ADAMTS6 ADAP1 ADAT2 ADCY7 ADGRF1 ADGRG1 ADRA1B ADRB2 AGFG2 AGR2 AHNAK AHNAK2 AHRR AIF1L AK5 AK7 AKAP12 AKAP5 AKR1B10 AKR1B15 ALDH1A1 ALDH3A1 ALOX5AP ALPK2 ALPP ANGPTL4 ANK1 ANKRD22 ANKRD33B ANKRD35 ANO2 ANOS1 ANXA10 ANXA9 APCDD1L APOBEC3B APOBEC3D APOBEC3G AQP3 AREG ARFGAP1 ARFGEF3 ARHGAP11B ARHGAP19 ARHGAP22 ARHGAP24 ARHGAP31 ARHGEF39 ARHGEF40 ARID5A ARK2N ARL13A ARL14 ASB9 ASF1B ASIC1 ASNS ASS1 ATAD2 ATAD5 ATF3 ATOSB ATP2C1 ATXN1 AUNIP AURKB AVPI1 AXIN2 B4GAT1 BAIAP2L2 BARD1 BATF BCAS1 BCAS4 BCL2L14 BEAN1 BEX2 BHLHE40 BIRC3 BLM BMF BMP2 BMP4 BMPR2 BORA BRCA1 BRCA2 BRI3BP BRIP1 BRME1 BTC BUB1B C15orf62 C21orf58 C4B C5 C5orf34 C6orf15 C9orf152 CA11 CABLES1 CALB2 CALCA CALD1 CAMK2B CAMK2D CAP1 CARMIL1 CASTOR1 CBR3 CCDC15 CCDC18 CCDC34 CCDC74B CCL20 CCL28 CCN2 CCN5 CCNA2 CCNB1 CCNE2 CCNG1 CCRL2 CD14 CD59 CDC25A CDC25B CDC25C CDC45 CDC6 CDC7 CDCA2 CDCA3 CDCA5 CDCA7 CDCA7L CDK1 CDK5R1 CDKN1A CDKN2B CDKN2C CDKN3 CDON CDT1 CEACAM3 CEACAM6 CEACAM7 CENPF CENPH CENPI CENPM CENPO CENPP CENPU CEP152 CEP170 CEP250 CEP55 CEP78 CFH CFHR3 CGNL1 CHAC1 CHAF1A CHEK2 CHST4 CIITA CITED2 CLDN2 CLDN9 CLEC18B CLEC2B CLIC2 CLIC3 CLSPN CLTCL1 CLTRN CMTM3 CNGA1 CNIH3 CNKSR3 CNTNAP2 COL1A1 COL20A1 COL27A1 COL6A1 COL6A2 COL7A1 COL8A1 COLGALT2 COQ8A COXFA4L3 CPT1A CRACDL CRCT1 CREB5 CREG2 CRIP2 CRISPLD2 CRPPA CSF1R CSF2 CSPG5 CTHRC1 CXCL5 CYB5A CYP1B1 CYP27C1 DAAM1 DBF4 DBP DCLK1 DDAH2 DDB2 DDIAS DDX11 DEFB1 DEFB103B DEPDC1 DGAT2 DGKA DHFR DHRS13 DIP2C DIS3L DNAH11 DNAH17 DNAJB5 DNMT3A DPYSL3 DRC10 DSCAM DSCC1 DSG3 DSN1 DST DTL DUSP1 DUSP2 DYSF E2F1 E2F2 E2F8 EBI3 EDA EDN1 EEPD1 EFNA5 ELF3 ELK3 ELOVL6 EME1 ENAH ENO3 ENTPD3 ENTREP1 EPHA4 EPHB2 EPN3 EPPK1 EPS8 ERCC6L EREG ERN2 ERVMER34-1 ESCO2 ESPL1 ETV1 EVA1C EVI2A EVI2B EXO1 EZH2 FA2H FABP3 FAHD1 FAM111A FAM111B FAM167A FAM171B FAM43A FAM81A FAM90A1 FANCA FANCB FANCC FANCD2 FANCI FAT4 FAXDC2 FBLIM1 FBP1 FBXL13 FBXO15 FCMR FCRL5 FEN1 FERMT1 FERMT2 FGD3 FHL3 FHOD3 FKBP5 FLG FOS FOSL1 FOXN3 FOXRED2 FOXS1 FRMD6 FST FSTL3 FURIN G0S2 GADD45B GALM GALNT12 GAREM1 GAS2L3 GCHFR GDF15 GDPD3 GDPD5 GFOD1 GGT5 GIMAP2 GINS1 GINS2 GINS3 GINS4 GJA1 GJB4 GKAP1 GLIPR1 GLS GNG11 GNG4 GP1BB GPA33 GPC4 GPNMB GPR137C GPR143 GPR160 GPR19 GPR37L1 GPR68 GRAMD1C GRB10 GRHL3 GRIN2D GUCY1A1 GYS1 H1-1 H1-3 H1-5 H2AC11 H2AC12 H2AC13 H2AC16 H2AC17 H2AC20 H2AC4 H2BC21 H3C10 H3C15 H3C2 H3C4 H3C7 H4C1 H4C13 H4C16 H4C2 H4C3 H4C4 H4C5 HADH HAPLN1 HAPLN3 HAS3 HASPIN HDHD2 HECW2 HELLS HERPUD1 HES2 HHIP HIC1 HIRIP3 HJURP HLA-DMB HMGA2 HMGB2 HMMR HMOX1 HOXA13 HPDL HPSE HR HS3ST1 HS3ST3A1 HS3ST3B1 HSD11B1 HSD11B2 HSD17B2 HSD17B6 HSPA4L HSPA5 HTR1D ID1 ID2 ID3 IDO1 IFI44L IFIT2 IGF2 IGF2BP3 IGFBP1 IGFL1 IGFL2 IGFL3 IKZF2 IL11 IL1A IL1B IL1R2 IL1RN IL32 IL6 IL7 IMMP2L IMPA2 INCENP INHBA INHBB INSL4 IRAG1 IRAG2 IRX5 ISG20 ISL1 ITGA11 ITGA2 ITGA5 ITGAV ITGB3 ITGB6 JAG1 JARID2 JPH1 JPH2 JUNB JUP KALRN KATNAL2 KAZN KCNE3 KCNG1 KCNIP3 KCNJ2 KCNQ3 KCTD11 KCTD12 KCTD3 KDM4D KDM6B KDM7A KIF11 KIF15 KIF18A KIF22 KIF23 KIF24 KIF2C KIF3C KIFC1 KITLG KLF8 KLHL25 KLHL30 KLK10 KLK11 KLK7 KLRC3 KNL1 KNTC1 KPNA7 KREMEN2 KRT14 KRT16 KRT17 KRT6A KRTAP2-3 KYNU LAMA3 LAMB3 LAMC2 LBH LHB LHX6 LIF LIG1 LIMS2 LIPE LIPG LMCD1 LMNB1 LMO7 LONRF2 LOX LOXL1 LPAR1 LPAR5 LPCAT2 LPXN LRP2 LRR1 LRRC75A LRRC75B LRRC8C LRRCC1 LRRN2 LSM3 LSP1 LTB LTBP2 LUM LY9 LYL1 LYPD5 LYPD6 MAD2L1 MAL2 MANF MANSC1 MAP1B MAP2K6 MASTL MATN3 MBLAC2 MBOAT2 MBP MCFD2 MCM10 MCM2 MCM3 MCM4 MCM5 MCM6 MCM7 MCM8 MCTP1 MDFI MEI1 MESP1 MFAP2 MFSD2A MICAL1 MICAL2 MKI67 MKLN1 MLLT11 MLXIP MME MMP1 MMP10 MMP14 MMP2 MMP9 MMS22L MND1 MNS1 MOB3B MOB4 MORC4 MPP2 MRAS MRC2 MSN MT1B MT1E MT1HL1 MT1X MTFR2 MTUS1 MUC1 MUC20 MUC5AC MUC6 MVB12B MXD3 MXI1 MYB MYBL1 MYBL2 MYCL MYEOV MYH15 MYL9 MYLK2 MYO10 MYO18A MYOM3 NANOS1 NANOS3 NASP NAV1 NBEA NCAPD3 NCAPG NCAPG2 NCF2 NCR3LG1 NDC80 NEDD9 NEIL3 NEK2 NEMP1 NET1 NEURL1B NEUROG3 NFATC2 NKAIN4 NKD1 NKX3-1 NLRP3 NMNAT2 NMU NOG NOL4L NOS1AP NOXA1 NR5A2 NR6A1 NRGN NSUN7 NT5DC2 NT5E NT5M NUAK2 NUF2 NUP210 NUP62CL NUSAP1 NXPH4 ODAM ODAPH OIP5 OLR1 OR10W1 ORC1 ORC6 OVGP1 OXR1 P2RX7 P2RY2 P2RY6 PACS1 PACSIN3 PADI1 PADI2 PAG1 PARPBP PASK PBK PBX1 PCDH1 PCDH9 PCLAF PCNA PDE1C PDE2A PDE4DIP PDGFA PDGFB PDIK1L PDLIM4 PDLIM7 PEG10 PGA4 PGF PHGDH PHLDB1 PHLPP1 PIERCE1 PIF1 PIGR PIK3CD PIK3IP1 PIM3 PINLYP PKD1L2 PKMYT1 PLAAT2 PLAC8 PLAU PLCB2 PLCB4 PLD6 PLEK2 PLEKHA4 PLEKHA7 PLEKHG4 PLEKHG6 PLEKHH2 PLEKHO1 PLK1 PLK4 PLPP3 PLPP4 PLSCR4 PLXND1 POC1A PODXL POGLUT3 POLA1 POLD3 POLE POLE2 POLQ PPARGC1B PPFIA3 PPFIBP2 PPP1R3B PPP1R3C PPP1R3E PPP1R9A PRC1 PRIM1 PRPH2 PRR15L PRR5L PRRT2 PRSS1 PSCA PSIP1 PSMC3IP PSMD2 PSORS1C2 PSRC1 PTGS1 PTHLH PTPN22 PTPRH PTPRK PTPRR PTX3 PXDN QPCT RAB26 RAB27B RAB37 RAB38 RAB3D RACGAP1 RAD51 RAD51AP1 RAD54B RAD54L RADX RALA RALB RARB RARRES1 RASD2 RASGRP1 RASGRP3 RAVER2 RBL1 RBM47 RDM1 RECQL4 RFC2 RFC3 RFC4 RFC5 RFLNA RFX8 RGCC RGS2 RHOB RHOD RIBC2 RIMS2 RIN1 RIPOR3 RMI1 RMI2 RNASEH2A RND1 RNF150 RNF39 RNFT2 ROBO4 RPS6KA5 RRAD RRM2 RUMY1 RUMY4 SAA2 SAA4 SACK1A SACK1E SAP30 SAPCD1 SAPCD2 SASS6 SCARA3 SCIN SCNN1A SDC1 SDCBP2 SDR16C5 SEC14L2 SEC24D SECTM1 SELENOP SELP SEMA3A SEMA3C SEMA4G SEMA7A SERINC3 SERPINA5 SERPINB2 SERPINE1 SERPINE2 SETBP1 SGCA SGK1 SGO1 SH2D1B SH2D2A SH2D5 SH3PXD2B SH3TC2 SHCBP1 SHMT1 SHROOM2 SIDT2 SIGLEC15 SIGLEC6 SIK1 SIRPA SKA3 SKIL SKP2 SLAMF7 SLC13A5 SLC14A1 SLC15A1 SLC16A7 SLC19A2 SLC1A1 SLC22A23 SLC22A3 SLC25A19 SLC26A2 SLC2A14 SLC2A3 SLC2A5 SLC30A1 SLC30A8 SLC37A2 SLC43A1 SLC43A3 SLC5A12 SLC5A3 SLC7A2 SLC7A7 SLCO2A1 SLF1 SMAD7 SMC2 SMIM10 SMIM24 SMKR1 SMPD3 SMURF2 SNAI1 SNORC SNTB1 SOBP SORCS3 SORD SOSTDC1 SOX17 SPATA13 SPC24 SPC25 SPEF2 SPHK1 SPIN4 SPINK5 SPIRE2 SPNS2 SPNS3 SPOCD1 SPOCK1 SPOCK2 SPRR1B SPRY1 SPSB1 SPTBN5 SPTLC3 SRPX ST3GAL5 STAC STEAP4 STIL STK38L STX1A SUSD2 SUSD4 SUV39H1 SYCE2 SYNE2 SYNPO SYT7 TACC3 TAGLN TARS3 TBC1D8 TBX3 TCF19 TCF7 TCIM TCN1 TCOF1 TEDC2 TENT5B TERT TESK2 TEX12 TFPI2 TGFBI TGFBR3 THEM6 TIAM2 TICRR TIMELESS TIPIN TLCD2 TLE2 TM4SF1 TM4SF18 TMC7 TMCC1 TMEM120B TMEM158 TMEM190 TMEM217 TMEM265 TMEM37 TMEM45A TMEM50B TMEM71 TMEM88 TMEM92 TMEM97 TMPO TMPRSS5 TMT1A TNC TNF TNFRSF11B TOM1 TONSL TOP2A TP53I3 TP53INP1 TP53INP2 TPM1 TRAF1 TRAIP TRERF1 TRIB1 TRIM15 TRIM29 TROAP TRPC4 TRPV6 TSPAN11 TSPAN2 TSPAN8 TTK TTYH1 TUBB3 TXK TYMS TYSND1 UBD UBE2C UBE2L6 UBE2T UCN2 UHRF1 ULK1 UNC5B UNG VASN VCAM1 VEGFA VGLL3 VILL VIPR1 VRK1 VSX1 VTCN1 WDHD1 WDR62 WIPF3 WNT11 WNT3 WNT5A WNT5B WNT7A WNT7B XAGE2 XRCC3 XYLT1 YAE1 ZBED2 ZCCHC24 ZDHHC14 ZDHHC23 ZEB1 ZGRF1 ZMYND10 ZNF175 ZNF185 ZNF236 ZNF365 ZNF397 ZNF469 ZNF488 ZPLD1 ZWINT
